Paper: PMC7597631
Gene lists read by software from the paper's tables and supplementary files (Rummagene). Names were converted to human gene symbols, whatever the organism studied; row order is not kept.

Column: peerj-08-9951-s001.xlsx-TEST-Unnamed_0
Caption: Descriptive characteristics of the subjectsThe raw data shows all data related to subjects, antropometric data and data of each trial of reliability test (without familiarization)  Click here for additional data file
Genes (17): FAU HTR1E RPS13 RPS15 RPS16 RPS17 RPS18 RPS19 RPS20 RPS21 RPS23 RPS24 RPS25 RPS26 RPS27 RPS28 RPS29
